Gene lists read by software from the paper's tables and supplementary files (Rummagene). Names were converted to human gene symbols, whatever the organism studied; row order is not kept.

Genes (96): ATP4B SCO1 PDPK1 CRTC3 MSH2 OR3A1 CDK1 SALL4 PSMD14 KDM1B BUB1 H3C13 ABCC1 CHRNA7 RPS29 PSMB6 H2BC3 HDAC10 DES TTN CCL2 PIP4K2B FGF2 CSK SSNA1 SEC61G DSN1 TUBB3 SULT1B1 RAB33B RPL35A POLR2K UBA52 RPS3A MT-CO1 KIAA1549 TUBA8 C1QBP RPL4 COL1A1 COX19 DCC GABBR2 TP53 IKBKB INCENP DHFR2 ALDH1A1 USP16 HCRT ASGR1 MCCC2 PIAS4 CDIPT UPF3A ELOVL2 PSMD13 NPW H4C3 CLP1 PSMB3 IER3 LILRA4 SOCS4 HRH2 ARHGAP40 DLG4 ITGAX HSP90AB1 RPS13 SLC35B2 KPNA2 OR10A4 CTNNBIP1 GRIA4 PRPF31 GPD1 STAT1 NUP210 IKBKG LIN37 H1-1 BIRC5 KPNA4 CLSPN FBXO15 LMNB1 GRP GMNN RPL36 KRT25 CHST7 PRKCE UNC119B ERCC3 PSMD12
Column: medi-104-e44002-s001.xlsx-Supplementary_table_6-Gene_160

Genes (93): PRMT5 IFNA10 NPB SOS1 RPL18A SPINK9 FBXO44 NRAS H2BC11 ITGB1 PRPF8 YWHAE TUBAL3 UBE2E1 BABAM2 TAF9B FLOT2 TRIM35 CXCL16 GPC5 PSMA5 H2BC15 TRIM24 PSMB6 H2AC6 RPL37 NCOR1 PSMD9 OR10A2 RAB43 DUSP3 CCNA1 PRPS1 DOK5 ADAMTS18 PSMD6 NPPA DCTN6 H2AC20 TUBB8 TAF4 AKAP10 H3-3B FZR1 KCNJ16 UGT2A1 TRDN RPL15 SLC22A5 MT-ND3 H1-2 TUBB6 DTL ACSBG1 MZT2A SLC34A2 PAPOLA GTF2A1 H4C11 CCL21 CSNK1D ASB16 COPB2 ROBO1 HRH4 LMF1 UTP11 KSR1 OR6K6 ZSWIM8 EPGN GNA14 H4C5 FZD2 PSMD5 CCND3 EGF NSD1 GCA PSMB3 LPAR3 SLC6A11 CHEK1 PPP2R1B AMACR ECI2 PLAAT5 H4C9 KNG1 NUP50 RAD50 CPSF7 ITPR3
Column: medi-104-e44002-s001.xlsx-Supplementary_table_6-Gene_161

Genes (92): NMUR1 RFC3 TUBB1 CENPU RAB4A CYP8B1 MT-ND4 CRABP1 CSNK1D LILRA2 NR4A1 KCNE3 DSN1 ARF1 BABAM1 WNT9A CLPS FARS2 COL6A1 CHMP2A PSG3 POLR2H NRGN DUSP6 ARRB2 DSP PSMA5 MAGOHB PSMC6 USP7 CWC15 CEP63 PPP2R5D DECR1 SSNA1 H3C13 SPSB3 RIPK2 SNAP25 OR10Q1 CDKN1A H1-0 TBL3 AWAT1 MAML2 DDX23 SLC30A2 UBB H2BC5 SSTR5 ADCY3 BLM RPLP2 DDX49 SLC2A10 NUP85 FSHR GOLIM4 LGALS3BP PPP2CB ISG15 H3C8 H2BC3 H2AC6 NUP155 CLCNKA MAP2K6 GNG7 AREG QPCT TIA1 CCR10 MTNR1B ZWILCH GPC3 UBA52 LPIN3 H2BC12L CLCN7 KRT6A DECR2 TAF10 TMED9 GNAQ RBP2 NUP188 PARP1 H4C4 GSTA3 SCLY CCNK MKRN1
Column: medi-104-e44002-s001.xlsx-Supplementary_table_6-Gene_162

Genes (91): PSMD4 CNIH3 TUBAL3 OR2A4 APLNR CHMP4C PSMB11 TUBB NFKBIB F8 SQLE RPS27 LAMTOR3 PSMD1 IKBKB UBC SLC22A12 MYO7A MFSD2A H2BC21 SHMT2 H2AC20 GRIN1 PSMA3 RTN3 PSMA7 EEFSEC TOPORS RPS9 SLC7A5 SART1 NR3C1 RPS27A VHL GPR27 RBP1 P2RY6 NPY2R HSD17B8 PCGF5 CEP72 CHCHD10 CCNF RAB1B HMGB1 PSMB3 FGF5 ERBB2 H4C5 PSG7 PSME3 SLC13A3 COX16 PCBP4 OXER1 TRIP10 RARS2 QSOX1 SEC22C HSP90AB1 ARPC3 NUP153 CSGALNACT1 EIF4E KRT81 CEP135 TRRAP KCNE5 FGF7 SH3D19 OPLAH ABL1 MT-ND1 NOC4L SOX13 PLCG1 GATAD2A GNGT2 H2AJ ATP6V1B1 H3C6 COL1A1 TPCN1 PRKCA LIG1 IFNA2 TUBA3E CEP131 CCNB1 CD109 COL6A2
Column: medi-104-e44002-s001.xlsx-Supplementary_table_6-Gene_163

Genes (92): CCNB1 OR10K2 RPS27L NUP85 AHCYL2 TIMM23 MAPK14 KRTAP12-3 KRAS RAD9B RPS21 SPC25 TFDP2 PSMB4 MTMR9 TKFC RPL27 CSNK2A1 KLC1 KLC2 CYP11B2 H4C4 OR7G3 H4C16 GRIA1 RPL41 IMP3 H2BC21 PRKAR1A POLR2D AQP8 JAG2 AVPR1B RPS6KA3 H3C11 SMG9 MT-ATP6 DGKI KIR3DL2 CTSC LEMD3 KMT2D RGS19 GPC6 DCTN2 C5AR2 ORAI1 ATP13A5 DAPK1 RPL10 KIF20A UBA3 NFKB1 PSMB6 PLA2G4F BBS10 MC2R APP KLHL21 GRK7 JAK2 FBXL7 ZNF268 DDC CWC27 RNF138 PPP2R1A CDKN1A H2AC13 SCN4B TUBB4B CPT1B CCKAR SIRT3 PSIP1 PSMB9 H3C13 PPP2R1B LPIN1 RAB18 H4C15 CSTF3 RPS27A TUBB4A AAAS HLA-DRB3 SNW1 FRAT2 IQGAP1 FGF2 IL7 RAP1A
Column: medi-104-e44002-s001.xlsx-Supplementary_table_6-Gene_164

Genes (91): B3GAT3 H3C1 PSMC2 LAMTOR2 PLCB2 CSTF2T SMC5 KLC3 ADRA1D CAP2 LMNB1 KCNJ10 ST6GAL2 CBX5 PPP2CB ASAH1 NUP210 DCAF1 DCTN2 AREG H2AC11 CAPN10 CKAP5 RNLS PPM1A EGF ACOT6 H4C1 PSMD8 MRPS28 TRIM72 SLC29A3 UBAP1 CDK6 EXOC3 ADCY8 MCF2L SOX2 RIDA TPP2 RPS7 HMOX2 CENPU MYL9 HNRNPU ING5 CNKSR1 CENPH CYP8B1 CXCR3 LRRFIP1 KSR1 PSMF1 COPS7B CD55 DOCK7 TAGLN2 HSPA8 RPP25 TNRC6A ANXA1 SFRP2 POLR2G SLC45A3 OR7G2 INPP5D KRTAP10-2 FBXO41 ZWILCH TRPV2 H2BC13 HLA-DRB1 CDK7 TUBA8 CBX6 H4C14 PSMD12 OR51E1 MT-CO3 MAPKAPK3 WNT5A HSPB1 PROK2 CAMK1 PSG1 CDCA8 MYO9B CARM1 RPS18 PF4V1 RPS23
Column: medi-104-e44002-s001.xlsx-Supplementary_table_6-Gene_165

Genes (90): H2AC19 TECRL CLCN1 SLC38A2 PRKAR2A JOSD2 PLEKHA2 H2AZ2 PPP6R3 MAPK10 ZNRF3 FBN3 STX1B SKP2 PSMD8 P2RX3 FCER1G EREG ARRB2 SP1 NCF2 LIN9 GMPPA STRA6 GSTA5 CENPS SLC6A2 RAB6A QRFPR RPL38 SERINC3 ESR2 GNB2 PSMA5 MYL11 PSMC1 H2BC1 DLK1 EXOSC4 CXCR1 SPC25 BUD31 PAK5 ALDOA ID1 RAN COL9A1 RPL14 H3C7 TCN2 NLRC4 SKP1 SLC34A3 FANCD2 H2AC7 CTSL POLR2L OR56B4 TRAPPC2 NFKBIB LHB UBE2C HTR1B LILRB1 RANBP2 KTN1 LAMTOR5 H4C2 RPS28 CHD3 OR1M1 RPL7 IL1A BBS12 GRIP1 CD58 CLDN5 PLK4 ESPL1 SPTAN1 KRTAP5-6 DCAF16 SLC5A11 TOP1 POM121 COX20 GTF2A1 HTR3C GNG4 DHPS
Column: medi-104-e44002-s001.xlsx-Supplementary_table_6-Gene_166

Genes (89): E2F1 MED25 PSMB5 NOP10 SDHD ESR1 OR8B12 TSPAN7 AGPAT2 PSMD13 H4C1 H3C10 SLC52A2 CCNA2 RAD17 ARCN1 MAPK4 EHD1 TUBAL3 PSMD2 LILRA1 YWHAQ ELP5 RYR1 PAK2 PDHB H4C12 PSMB9 DUSP10 ACSM5 HNRNPA0 RHOJ GJA10 CYB5R1 POLR2E PSMB2 H2BC26 EIF3H EXOC7 ADORA1 H3C13 GNG12 RBM28 GAB1 CGA KRTAP5-2 NPHP1 KLHL3 DYNC1LI1 PTPN1 DAXX DMGDH RUNX1 UBC NUP155 USP24 AQP9 RSPO3 PADI2 FGF7 RPA3 ADCY3 TUBB6 PSMD14 HPX GNG2 DYNC1LI2 H2AC20 CCK KBTBD8 DAG1 GRSF1 GTF2F1 HACD2 RELB AHCTF1 MAN2A2 FBXO21 RPS12 RRP7A OR56A1 HSPG2 ECT2 OCLN TAF3 SLC9A6 NUP205 AKT3 CDC34
Column: medi-104-e44002-s001.xlsx-Supplementary_table_6-Gene_167

Genes (90): RAB11A RPS27A RIOX2 PSMD12 H4C2 AGO3 CHMP3 RANBP1 MED26 RASGRP1 CKAP5 PBX1 CCNH CEP97 BHMT2 EXT2 TRIM41 PPP2CA FCER2 VWF SOCS3 ERBB2 FOLR1 RING1 RPL36A PLA2G1B ANK2 PPP2R5E AKR1C1 GNAT1 POLR2E ERBB4 PUF60 TRAPPC4 GTF2H2 RSPO2 VDAC1 KRTAP5-1 LSM5 CXCL3 SSNA1 MYSM1 CETN2 HLA-DQA1 ITGA10 APH1A PSMD1 MRRF RPS17 KREMEN1 TAAR5 CEP41 PSME1 GLS2 PSMB8 SEMA5A YY1 C1D KCNE1 MYL12A TUBB4B SLC2A6 NPTN CENPH RHOT1 VAV2 PSMC3 GTF2F2 TFDP1 LTC4S KCTD6 PML NUP42 ATP2A1 SEC13 ACSM2A AKT2 CD36 PSMD6 NPSR1 IL2 VPS4A H2BC14 OR4D5 PSMF1 CAPZA3 OR52E4 RBP4 PSMD5 PRDX6
Column: medi-104-e44002-s001.xlsx-Supplementary_table_6-Gene_168

Genes (86): ODF2 SNAP29 FBXO40 SELPLG NDUFS3 CBL FBXL8 H2BC12 DYNC1H1 PRKCA DDB2 RBM8A TCF7L2 RNF217 RAPGEF2 ATP8B4 RPL7A FPR3 SNAP25 PSMB6 NLRP3 RPS26 HAUS6 OR52N2 GNAI2 RNF5 SLC6A1 CHRNB4 LCN1 H2BC21 KPNA5 FGD3 SHC1 AKAP5 PRKAG3 LARS1 SUPT16H U2AF1 KRTAP19-8 LAMA1 OPA1 GUCA1C IKZF1 ANAPC1 CENPS SMC4 FZR1 CYP2R1 WNK3 RPL35A CEP63 KCNH3 TADA3 PDPK1 PTK2 RPS27 DERL3 TRIM27 IL27RA H2BC1 CXCL5 BTRC PSMA2 IL17RD PRDX5 PSMB2 POLR2A RPL4 G6PC2 NUP188 AGRN GRK2 NUDT19 MTM1 NMBR H2AX PLD3 ATP6V0B H2AC20 CTSK BET1L OR13H1 KCNIP1 ST8SIA4 LIN54 PSMA6
Column: medi-104-e44002-s001.xlsx-Supplementary_table_6-Gene_169

Genes (87): EIF3M PSMB8 LMO7 HSPA2 KCNJ14 PFKM FOS NUP62 NANS CTSD VRK3 PSMB10 RPL15 OR2K2 EPAS1 PSMD10 KRTAP27-1 AMER1 TP53 TUBB SEC16A MAPK1 H3C8 CYSLTR1 RANBP2 RPL37A UBXN7 MDM4 SNRPE TRPV1 ELAVL2 PPBP CAMK2D PIN1 SMC2 AGO1 CYP4F2 MT-ATP8 SERPINA1 CDK7 BANF1 ABRAXAS1 FLNA PPT2 CXCL9 KCNMB4 SGK3 TRIM50 GNB4 TUBAL3 STAT5A AGO4 UTP11 MADD GNG3 SLC1A7 POLD2 RPL17 OR52N1 PIK3R3 DYNC1H1 SH2B3 GREB1 DNER CETN2 DPYSL3 CUL5 CNKSR1 SYN2 ADAM15 HSPA8 PIAS4 CHTOP AKR1C3 CEP70 PSME2 AGT PRKAG1 SIGLEC8 ATF7IP CEP78 QRFP PIK3CD H2BC13 PLCB3 TSHB BUB3
Column: medi-104-e44002-s001.xlsx-Supplementary_table_6-Gene_170

Genes (89): NUP214 SPTAN1 IFNA1 PSMD2 RFFL ITGA9 PSMB10 UBC CA2 CD79A RLN3 TPK1 PRKACB PSMB3 GABRG3 WAC GP1BA GNB3 PPP3CA ITIH3 NUP62 RANBP2 TAF10 SKA1 RPTOR MDM2 NRG1 GPR55 CYP4F12 GGT1 PSMD12 ATP5MF EXOSC3 H2AC7 PTEN SMC3 CPSF4 GLS2 PF4 TGFBR2 RABGGTA RPS3 CDK5RAP2 TBL1X SLC30A7 RPL12 RASAL3 ASB15 H2AB1 TBL3 STMN1 ACBD6 TUBA4A FBXW12 MAP2K2 SDR16C5 OR52N5 H2AC18 RAB39A SAA1 TUBB6 TFDP2 RPS15A UTS2B H2BC21 CACNB4 MMP8 INPP5E MIF AHCTF1 AURKB ARPC3 CCND1 SF3A3 H2AX TUBA8 TERF1 ZBED1 KRTAP16-1 UNC5A POLR2F HDAC3 PRKD2 PIK3R1 ARHGEF26 ST8SIA6 TLR4 ASPH GPX7
Column: medi-104-e44002-s001.xlsx-Supplementary_table_6-Gene_171

Genes (85): SLC22A15 GCC1 B2M NOC4L PSAT1 POLR2F COL8A1 RASA1 H2BC18 U2AF1L4 ATXN7 PLIN3 RPS4X ITPR1 C5AR1 IL10RA MRPL49 RAP1B CYB5R3 TUBA3C HTR2B UBA52 CACNA2D3 CCNH ASB5 MDM2 MBOAT1 POLR2K RPLP2 AKT2 MYBL2 PTPN6 PDPN H2BC26 ATP2A1 OR56B1 KCNK1 XCR1 RCC2 TTR RAB18 PPP2R5E GLUD1 TRDMT1 RHOC VKORC1L1 KPNA2 TUBA4A PPID PSMD3 COPZ1 CXCL1 KCNK4 PLN PSMD13 YWHAH RPS6KA1 RPS4Y2 OR2M4 PSMB7 GPX1 CNGA2 RGS3 ALYREF RPIA TRPA1 GORASP1 CBX8 SRY EID3 CAPZA1 MTARC1 ATP5PO VIPR1 FUOM COPRS PPP3R1 ANAPC2 KRTAP29-1 NUP50 PRKAR2A RBBP7 PSMA5 TRIM4 ICAM4
Column: medi-104-e44002-s001.xlsx-Supplementary_table_6-Gene_172

Genes (87): DOCK2 KLF5 LRP10 CCL20 CAV3 RAC2 ARFGAP2 LAMTOR2 GPRC6A RPS27 GFRA3 CCR1 EBI3 HCFC1 PSMB8 KRTAP9-6 TOM1 SULT2A1 ICAM5 CDC26 NDUFA7 RPL23A NRP2 H4C3 HNF4A PSMB11 DCTN3 ACAD11 MAPK14 HLA-DRB5 PDE7B MAN1A2 KIF5A POLE3 SKA2 GLUL NIPAL2 CTSV SLC15A2 ALB ZNF350 RDH16 ADAMTS16 COPG1 TCF7L1 AP1G1 SLC5A1 PPRC1 FAU LCLAT1 PLCB1 RAD51C RPL24 SEM1 SRSF2 PSMD6 OR52N4 DYNLT2 SNRNP35 COX5B DUSP10 RXRA ASB10 IRAG2 DCAF13 HS2ST1 AKAP9 CBX4 PSMD8 KCNJ6 HDAC6 RPL28 H4C6 RPS27L TNFRSF18 NCOR2 H2BC13 WNT10A CBL CXXC5 SDS CENPA BUB3 NMB UBA52 SFI1 RYR2
Column: medi-104-e44002-s001.xlsx-Supplementary_table_6-Gene_173

Genes (88): PSMD13 EIF4E F5 FBXO10 IKBKE CREB1 PHOSPHO1 KCNJ15 MIA2 CGA PSMB9 NFATC2 TGFB1 AKAP5 RPS27A CCT5 CHRND H2AX RPL10A PSAP MFN2 AMACR SRC NAA38 ASB11 SLC2A2 PSMA8 RNF144B ARSA OR1L6 H2BC17 EGFR KRTAP4-11 RPL19 BUB1B EDNRB VPS37C ARHGEF7 GNG5 CD33 CEP290 POT1 CALM1 OR5AK2 PPIL6 PSMB11 RPS23 TUBB2A SSTR1 PSMD14 PLA2G4C ARG1 HS3ST3A1 CHN1 AAAS ABHD6 AIP KIR2DL3 ATM SLC39A14 PPP2R5E NUP88 PSMB8 BCO2 KIF24 SNRNP25 NCBP2 ANXA2 ERBB2 PSMB10 PHACTR2 AP1B1 HDAC2 CYP4F8 BCL2 BAP1 COPS7A FBXL19 PHF8 RHO HAPLN1 SEM1 RAC1 POMC AP2A2 CEP63 HUS1 ANKLE2
Column: medi-104-e44002-s001.xlsx-Supplementary_table_6-Gene_174

Genes (88): RYR3 ENPP1 DECR2 PRKCA KAT5 PLXNA1 SRP19 TUBB2B VDAC1 ARHGAP22 GABRR3 CHST9 GABBR2 SPP1 PLEKHA4 PDGFB TUBA8 RPL14 TTC5 RAC1 RDH12 KEL TYK2 HLA-DRA SCLT1 SIGLEC6 CAPZA2 VAV1 CBX5 VAMP8 PSG2 PSMB9 H3C12 CDC34 LRR1 NPY1R TSC22D1 GLS2 PTPN5 BCL9L NUP42 SKA1 IL2RG CACFD1 OR1L3 KRTAP4-9 H3C6 NXF1 SLC8A1 SCUBE3 PDE1A TUBB IL17RD PTDSS2 SEC24D PSMB8 TMEM216 PSMA1 SLC6A14 POLE4 OR5M8 PDE10A PRKAB1 PAK2 TLR2 POLR2G PPBP ARID2 CHEK1 ALB ZNF217 CDC25A RAC2 NCF2 RPL39 TUSC3 RPS27 SYNGR1 PSMD3 IKBKG CYP4F3 TRHR ASB6 RNPC3 SEC13 TLE1 NELFCD PSMD11
Column: medi-104-e44002-s001.xlsx-Supplementary_table_6-Gene_175

Genes (87): RLBP1 DBNL OPN1SW POM121C FMNL2 REEP6 MSH2 RPS29 H4C15 CPAP FGF23 WNT3A FBXO11 NUMA1 PPP4C GNB2 NPY5R H2AX AVPR1B PRDX1 STBD1 CDKN2D PSMA7 PLA2G6 TACO1 RPL3 HRAS VWF MAGOH NKX2-5 RRP7A GRIN2A CHRNB2 LRSAM1 EIF4G1 CASK DCTN1 PF4 PPP2R5D BUB1B AKT1 FEN1 TUBAL3 PAX5 CASC3 TUBA8 OR6T1 TICAM2 GRIN2D RNF123 SIGLEC5 SHC3 NUP205 KRTAP2-3 TADA2B HLA-C DYNC2H1 H4C13 PIK3R2 C2CD5 CCL21 GTF2F2 OR1L8 CAMK2D MRPL39 SLC6A20 HTD2 UBA52 MAML3 TAB1 GLUL ATP10A AKR1B10 GORASP2 RPS17 CYP4A11 LPCAT4 FKBPL YWHAE MAPK3 H4C11 SLC17A7 UBC ARHGEF6 NMT1 KBTBD6 KLHL22
Column: medi-104-e44002-s001.xlsx-Supplementary_table_6-Gene_176

Genes (88): IFT140 GNG12 ANKRD28 PIK3CG SERPIND1 STAM TUBA8 NGLY1 RAB14 HERC4 SLC6A18 PSMB6 BRIP1 AP2M1 AJUBA SLC25A6 SLC26A2 RPL35A LILRA6 H2AC1 C1D H4C14 COPB2 NSD2 OR8D4 PSMD5 PSMD9 H3C11 F2RL2 HECW2 NPY4R NUP88 OXA1L HLA-E RAB35 PSMA8 PPP2R1A GNAL ASIC3 WDR5 ADAM12 AKR1C4 CAMK2G PPP2R1B UBE2V1 H2AC7 DYNLL2 PRDX6 AURKB GCG PLAAT3 CTCF CSF2RB DCTN1 CLEC3B SEC13 H3C4 NUP35 P2RY2 EPRS1 DLL4 CSNK2A1 PSMB11 ACTR3 ORC2 MYH9 HCRTR2 KRTAP2-1 RASA1 OR1N2 NCK1 SLC1A6 UBC VEGFA SGO1 NEB SRSF10 GAD2 ACACA PSMC3 TUBA3E RELA CYP26C1 MAPKAP1 DDX47 PSMB3 KNTC1 TRRAP
Column: medi-104-e44002-s001.xlsx-Supplementary_table_6-Gene_177

Genes (84): PRKCD TRIM10 PPP1CC PRKACB PRKX MZT1 PSMB3 ATP6V1G2 NCAPG GFRA3 SLC1A5 F2RL1 SF3B3 PON3 BTRC NMS WNT7A NUP188 HEMK2 OR52D1 LHCGR COG8 H4C16 RCC2 KRTAP3-3 RPS6KA1 POLR2C RPS26 CALM1 POM121C RAD9B FTSJ3 GRAP2 ANK3 EGLN3 ATP5F1A PSG11 MYL9 KDM2A STARD8 PSMB7 PDCD6IP CSNK1E GRIN2C MAN1A1 USP17L2 APP SLIT3 RUFY1 CDK9 TACR1 LILRB5 H2AC7 IL23A LGALS1 CCNB2 PSMD14 OR1N1 TCF4 ITGAV ORC4 PSMA1 SERPINH1 RBX1 RARG TMED9 STXBP1 ADH1A RHPN1 CWC22 TUBB4B SLC35A1 NCAM1 UBC KIF20A GNG7 PGF H2BC26 NPC2 JAK3 USP49 FUT6 SCN5A H2BC9
Column: medi-104-e44002-s001.xlsx-Supplementary_table_6-Gene_178

Genes (83): NCF4 RPA2 H4C12 PSME3 ACKR1 ERCC6L ARFGAP3 PNPLA2 KDELR3 CCND1 HERC3 UTP6 RPL37A HAUS1 CDC16 PSMB10 H2BC26 UBB FBF1 JAG1 SMARCC1 FOXK1 EGFR PON2 FXYD7 H4C3 HSPG2 TXN OR52H1 RPL30 KCNJ12 NELL2 H3C1 TPD52L1 SLC29A4 PSMA5 TRIM31 TUBA3E SENP8 HK1 PSMD7 H2BC12 TEX264 WASF2 KNL1 WNT6 KAT5 SPARC DUSP4 RPL35 ATP1A3 USP17L15 XRCC4 THOC7 PSG4 FGF6 TLE1 CNKSR2 PIK3R2 ADCY9 YPEL5 UBA52 RXFP1 BABAM2 ARPC1B KRTAP3-2 CXCL9 SKA2 PSMB7 EP300 APOM MAOA DKK2 RPS6KA3 TDRD1 PRPF40A ALMS1 UBE3B CAPN5 BICD2 HTR4 RPS15 GABBR2
Column: medi-104-e44002-s001.xlsx-Supplementary_table_6-Gene_179

Genes (84): H4C9 TUBA8 FKBP5 ANXA5 CPNE7 CALM1 TUBA4B RASA4 LYN USP17L3 H4C3 PTK2B AP1S1 CAV1 CYSTM1 ROBO2 MOV10 NCBP1 KREMEN2 RANGAP1 U2SURP TUBB4B GSPT1 FBXO4 NCAM1 GNG3 EXOSC6 ARHGEF16 EP300 GRHPR HERC6 DHH CD8B COPS2 EPO DUSP16 PRSS1 IL2RG PCBP2 DCLRE1C GPER1 KCNK12 LCMT1 UBA52 RPL12 SPTBN1 HLA-G PTGER4 SLC13A4 E2F1 TUBB2A OR8H1 DDX17 DLG2 EEF1A1 H2AC7 H4C6 PPP2CA ADH7 MSL2 PRKACB HDAC1 GNG5 CAMK4 HTR3E PHKG2 ANAPC15 CCL27 HAUS2 H2BC5 KRTAP3-1 FGF21 GPR4 PIP5K1A SDC1 EXOC2 H3C12 MGAT5 KIF18B KDM1B MDC1 DDX5 UBN1 SIGLEC12
Column: medi-104-e44002-s001.xlsx-Supplementary_table_6-Gene_180

Genes (84): SLC5A5 JOSD1 ATP6V1E2 CUL5 NPFF KNG1 APAF1 SLC1A7 FZD7 SMAD7 EIF4A2 DOK1 SHC3 HDAC10 VCP RASAL1 TSHR PPP2R1B RAD17 BRMS1 P4HA3 BRPF3 RPS4X POLR2H PSME3 RPS27L H2BC26 PSMD12 DDX42 PSMA2 INS PLEKHA8 GATAD2B NUP43 OR5T1 HTR3D GPC2 RAF1 H4C13 DYNLT5 SOS1 CDC25C F2RL2 WDR46 AKT3 MAN2A1 RPS6 DYNC1H1 CENPP MET PLD6 TUBB4B TRIM36 NPS IKBKG UBC TUBB2B USP17L5 PSMD11 KCND2 HERC5 RGS5 ELOB KRTAP12-4 POLR3H SULT1A1 LIN52 PSMD1 OR2AT4 CEP164 SRC SLC30A8 CLIP1 SAR1B PIK3CA HLA-F B3GNT7 GRB2 H2AC14 TUBGCP4 KNTC1 HRAS H3C14 RPL35
Column: medi-104-e44002-s001.xlsx-Supplementary_table_6-Gene_181

Genes (82): DYNC1H1 TMEM86B HSPH1 H4C3 PSMC6 CAMK2G STX1A NUP98 EFTUD2 OXGR1 VDAC2 MOGAT3 LSM2 FBXO7 SQOR SEC13 USP17L12 IFT70A EPX ZNF184 SEC61B CDC20 RPS6 PSMD13 LIG4 RBBP8 H3C12 HRG CTSG F2 OR5T2 KRTAP10-3 PRKAA2 RGS16 GFRA1 UBE2D2 NAXD LPAR6 WIF1 H2BC3 AP3B1 ASAP1 SMARCA5 SCN10A KISS1R BTC ADH1B NUS1 ANAPC1 IL26 ARHGEF9 FLOT1 FBXO22 RAB1A MRPL17 DAGLB KIF19 RPS27A GABRA5 SLC4A2 CORT H2AC18 SLBP RPL23A H4C11 HFE RPL41 KIF20A H4C9 TUBB3 MMP3 CASP1 H4C8 ASIC5 RUVBL1 FLT3 SEC31A ATP4A SOS1 CEP43 OR10H3 SALL1
Column: medi-104-e44002-s001.xlsx-Supplementary_table_6-Gene_182

Genes (82): DHX16 H4C5 MIA3 RAB36 RPLP1 EIF5B RNF2 OXTR HLA-B OPRD1 RABGGTB PAK1 CASP9 LSR CAMK2D UGT2B15 FXYD1 PDE3B INSL3 COL1A2 NCF1 ITGB1 SSTR1 PPP1CC RPL10A TUBB8 RPS18 INO80C SIRT1 MIGA1 AVPR1A H3C12 BLZF1 GNG2 CAMKMT ABRAXAS2 HAUS7 HBEGF KCNJ9 FZD1 OR10H2 PSMD12 TUBA3C HMGA1 OR2Z1 MAN2A2 KRTAP6-3 SLC7A3 SGF29 PLG H3C4 NOD1 EPHA4 ACTR10 LSM6 H3C15 CENPO DDB1 ST3GAL2 IFNG PRKAR2A A1BG PSMD9 NRF1 DNM1 PYGL PACS1 PSMD10 RPS23 TRIP12 DHFR SEC24B DIAPH1 PLCB2 DYNC1I1 ZDHHC21 PSMA3 KCNIP4 USP17L30 ATP5MC3 TGM5 RPL34
Column: medi-104-e44002-s001.xlsx-Supplementary_table_6-Gene_183

Genes (82): MC1R PSMB3 APOC2 OR8K5 SLIT1 IGF2R PITPNB FOXM1 PPP1CB H2AC8 YWHAZ PSMC6 TUBB4A RNPS1 PSMC3 H4C11 CLTA UBE2Q2 NCAM1 DUOX1 CAT HLA-A TRDN GNAI2 OR52A5 GRIA1 ATP13A1 DYNLL2 PSMD4 TTLL1 SLU7 F2R PIK3R1 DYNC1I1 RPL39 ARHGEF2 H2BC5 RASGRP3 ERCC6L PSMD2 DNAJB1 CDK8 KRTAP2-4 KCNJ3 ADCY3 MAPT COPS6 PTPRZ1 SLC18A2 ASB17 NEIL2 GALR1 RPL22 SPARC NRAS ABL1 NPDC1 GAR1 ADAM8 AHR MIB2 MRPL10 SFI1 SNW1 ACTR1A SLC35B2 USP17L26 PTPN6 RHPN2 NEK2 SPHK1 SULT1A2 ATP5PF GPR17 TBL1XR1 PSMD12 H4C4 RPLP1 GPR65 LRPPRC TBL1X RPS28
Column: medi-104-e44002-s001.xlsx-Supplementary_table_6-Gene_184

Genes (82): H4C16 DYNC1H1 PSMB4 ADAM17 MPRIP GABPA NUP54 DHX15 CYP2B6 PLA2G4A APH1A DCC GYPB H4C8 KCTD6 DET1 ATP6V1D PCGF2 ADCYAP1 PLAU H3C4 PPP2R5E RPL36A GNG7 EGFR PSMA2 BANF1 CDKN1B CSNK1E HNRNPK H4C11 OR1A1 H4C4 S1PR3 SYK PSMC1 LONRF1 ACAN USP17L25 TUBB4B TIPE3 MC4R KCNK18 OR8H3 SLC39A2 PRKAG2 ARSA DMAP1 KYAT3 RPL8 GTF2B UTS2R XPC DNA2 ACKR3 CDC42EP2 ITPR2 PMPCB PRKAR1B PPIL3 SH3GL2 H3-3B PKN3 SEC22B NUP62 SENP8 CEP290 NANOG GNB4 NFS1 NSL1 CLINT1 SEC13 CDC7 MED25 ATP1B4 NUP210 GABRB1 CDKN2C KRTAP2-2 CHRNA1 CCL5
Column: medi-104-e44002-s001.xlsx-Supplementary_table_6-Gene_185

Genes (79): GNAT3 USP17L1 KRTAP10-4 APP PSMB5 IFT54 KCNJ11 H3C4 UBE2R2 USO1 PTGR1 KL ATP6V0A4 OR1A2 OR8H2 BARD1 WWP1 TRIM11 KIF13B SERPINB13 TTLL12 ITGA4 CHMP6 SLC5A8 PSMD8 DLG4 CNKSR2 COL4A5 CDK2 PCF11 PLCB1 RGS2 OPRM1 TUBB4B DST VEGFD H4C1 JUN GRIK3 SLC6A5 TAF10 HCN4 CENPP TRIM14 TAOK1 RPA1 CSNK2B NPEPPS HVCN1 FEM1B H2BC12 HAUS3 ISY1 RFC5 EIF4A1 SUZ12 MED26 WNT9B DGAT2L6 CAMK2G PSMA3 USP43 ST3GAL2 HSPA8 RBBP7 CAMK2D CYP2F1 CENPF TAC3 CCL23 ANGPT1 DBT GBP7 ARTN LNPEP RPP21 APOOL B4GALT5 RPS24
Column: medi-104-e44002-s001.xlsx-Supplementary_table_6-Gene_186

Genes (79): ANAPC11 NAAA PNOC HES5 TUBA3C PUS3 CASP14 PSMA8 RBM8A NUP107 COMMD8 NUP54 PIK3R3 MAPK14 VPS37D LGMN H2AC6 IRF9 PSMD4 MYBPC1 PRDX4 METTL3 OR8I2 SMAD3 POLR2L DLG2 RPA2 ANAPC7 H4C16 CCL16 FCSK PPARGC1B RPL26 KRTAP10-1 PLA2G6 ARHGEF11 PIP5K1B TNFSF8 PWP2 CNOT6L TFR2 PPME1 RPS29 ATF1 PPP3CB H3-3B TRAPPC13 GATA1 GRIK2 DCTN1 KRAS EME1 PTH2 RPS24 TAB1 H3C7 PFKFB1 GSTK1 ATG101 LAMTOR1 H4C2 USP17L28 PABPN1 PDE1A DSPP CYP4V2 OCLN RPE65 H2BC15 RPL14 SLC27A4 THTPA PMF1 PMCH OR5AS1 SH3RF1 CLEC1B SETD1A CENPE
Column: medi-104-e44002-s001.xlsx-Supplementary_table_6-Gene_187

Genes (81): LYN AKT3 NEDD1 SLC43A2 DMP1 KDM6B RPS6KA1 RPTN CPSF2 DVL3 PAPSS1 DDX47 ADGRE5 UTP14C PDGFRA TMX3 RPL29 CCT8 H4C16 PSMC2 TFDP1 H2AC4 RPS16 GPR132 PPP2R2A H2BC12L SEC24A VAMP1 PPFIA2 FBXO15 MAN1A2 RIGI GPIHBP1 IFNA7 PSMB4 MTA2 CWC25 PTGDR FBXW4 PSMA2 RYR1 B4GALT3 MZT1 POLR2E MYO6 TUBA1B GRB14 USP17L10 FBXO5 ADCY1 STAG1 CASP6 AWAT2 ERBB4 CCDC8 NCKAP1L TAF7L PTGDS MBD6 PROK1 DCPS UBE2L6 SOD2 OR4C11 DGAT1 ELOC OR6S1 RASA2 CYP2A13 DYNC1H1 GSPT2 TCTN1 CHGA PSMA6 B4GALT5 POLR2L FOXO1 SSTR3 APOL1 WASF3 H2BC12
Column: medi-104-e44002-s001.xlsx-Supplementary_table_6-Gene_188

Genes (78): KRTAP10-9 CTBP1 SLC1A1 CSNK1E TERF2 H2BC12 PIP4K2A WWP2 GPS1 ACACA FMNL3 GPC3 ADPGK PARS2 NUP58 GPR39 H3C14 UGT2B17 PML PRPF19 KLB MCM3 RBX1 USP17L29 IL17A RPS25 ARHGAP9 ZNF385A NRIP1 PSMD12 FN1 PDE6D OR4C6 RAPGEF1 OR8U1 CEP43 KCNH5 IFI30 NFKBIA PRKCB CD28 NUDT21 ATP2A1 CHRNG NOD2 FGF18 RGS4 POLRMT TPH2 PSMB6 SRGAP3 EHMT1 CCND2 CX3CR1 BOP1 HIF3A BNIP1 MYH10 AKT2 PLOD2 GNG10 MXD4 CYS1 RGCC CAPZA2 FBXL15 UBC SLC3A2 INPP5J PSMA8 PSMC1 PRKACG XCL1 DYNC1I1 UBA52 PAXIP1 ITGB3 PHYH
Column: medi-104-e44002-s001.xlsx-Supplementary_table_6-Gene_189

Genes (77): CEP43 GATA3 RNF111 ADH5 EP300 DLL1 FBXL18 PROC IL17F RPL17 GNGT2 TIPE1 SLC22A11 MRPL55 DDX6 GAST PSMB11 SET NCKAP1L RNF8 H2AC18 PLCG1 HAUS7 HSPA12B TUBA3C MYL6B UBA52 PECAM1 H2AC6 SYS1 GFRA1 COPG2 SLC18A2 POLR2I FOXO1 AMDHD1 OTUB1 USP17L24 ABCA2 EVL CUBN H2AC25 RPS6KA5 NRG1 LDB1 VPS37B H2AJ ECE1 KRTAP1-5 AP2A1 PSMC2 MAPK3 WNT5A NRP2 SPC24 OR4P4 SNRPD1 PSMA5 RB1 WDR19 H1-3 HK2 FANCI APC BDKRB2 XCL2 TAF7 MED15 H4C1 OR4X2 MAP3K8 CAST UBB RGS20 NTRK3 PSME2 STARD13
Column: medi-104-e44002-s001.xlsx-Supplementary_table_6-Gene_190

Genes (75): PSMB8 ABRAXAS1 WNT9A DYNLT2B SDSL OR10V1 UBC CNTRL PDPK1 PPP2R5D POLR2C SRC USP17L13 H3C15 ARPC5 SCN8A PLEKHA1 RASGRP3 UBE2L6 B4GALT3 COMMD5 AXIN2 LRP12 SRRM2 CUL2 H4C15 OR4C15 SLC37A1 ATP5MC1 PRKCA CSNK1E PCYT2 DCTN1 COL7A1 MRPS18C RCC1 PSMB9 L3MBTL2 SETD2 DCTN4 RAB11FIP2 MAPK8 IL34 SULT1C4 H1-1 PTCH2 RPS13 MYH11 KRTAP10-10 EREG BABAM2 RPS27A RDH5 CREB1 PSMB5 MTNR1A SRGAP1 CACNB2 H4C2 TGFB1 LPAR5 GSS SLC20A2 E2F3 EXOSC6 GTF2A2 PRMT6 KIF2B CRK DVL3 HLA-DPB1 SMARCB1 NOL12 RAB9B SDC1
Column: medi-104-e44002-s001.xlsx-Supplementary_table_6-Gene_191

Genes (78): CCNA1 CHRM1 SLC25A6 CYP2A7 RANGAP1 CHRM5 PSMB8 IGF2 ALG8 PIK3R3 TUBA4B CSNK1D SOCS6 SOS1 PSMD7 TAF4B FBXO32 MEN1 KRTAP12-2 H3C10 PAK2 GPR17 USP17L11 ITPR1 NEK6 UBA3 HLA-DRB4 SGO2 PSMB10 FURIN OR5A1 CR1 GMNN PIP5K1C COG8 G6PD AP2M1 ERLIN1 PPP2R5E POLR2G SRC GABRB3 MTA1 POLR2A UBE2S H2BC11 GNAL TUBA3C JAM2 SSR2 GGA3 KIT ACBD5 H3C14 TNFAIP6 PSMA6 OS9 DDX52 WDR46 HAUS3 CHCHD6 TFG NUP98 VEGFA ANXA6 OR4A15 H4C14 RGR RAE1 HAUS7 TNIP2 FGF8 EYA3 H3-3A MYH14 MYL12B SUOX SNRPD3
Column: medi-104-e44002-s001.xlsx-Supplementary_table_6-Gene_192

Genes (76): SF1 RAP2C CDK11B KRTAP1-3 ANGPT1 CACNA1A DCAF1 PMM1 RPL22L1 PLEK AR PRELID3A H2AC18 MAP3K8 CLASP2 VHL H2AC19 GPAT2 NELFCD NEK9 HEY2 CAMK4 FANCC RUVBL2 RPS4Y2 PSMD12 MTMR4 PLPPR5 ANAPC11 CUBN NFKBIA GTF2F1 RPS19 ADH4 KPNA2 CSAD HTR1E AXIN1 CALM1 GNG3 MAPK1 RNF111 NPM1 BRAF S100A9 HSPA9 SLC50A1 AMFR CDKN1A FFAR3 SOCS5 H3C14 PCNT ST6GALNAC6 OR5A2 ETF1 VPS52 IFNA14 FBXL20 OR4A16 RPL41 TUBA4B CAMK2G ADAMTS1 GTF2H1 CCND3 GORASP1 PRKCB CSNK2B CSNK1E PPP2R2A PTH2R MYH6 SH3GL3 VAV3 H2BC15
Column: medi-104-e44002-s001.xlsx-Supplementary_table_6-Gene_193

Genes (75): RPS26 FFAR4 UBA52 PSMD3 CDC40 DUOX2 H4C12 EP400 KRTAP21-3 CSF3 PHC2 KPNB1 RPS18 RPL18A HAUS5 LMAN2L VCPKMT FLRT3 H3C15 RGS10 OR52K2 HLA-DPA1 PLPPR4 KIF4B H2AC18 USP17L27 SKP2 PPP2R5D MYL4 DUSP2 SERPINF2 SLPI PSMA7 MDM2 CUL4B ADRB2 MICU1 GNB2 CRTC2 RPL3L YWHAQ PSMD9 PLA2G4E CEP131 SPSB1 NUP153 QSOX1 NTSR2 ARPC2 GRIN3A ACKR3 HAUS3 LRP5 PSME2 TRIM63 NUP43 ADAMTS5 SULT1C2 EPGN PSMD6 HBEGF RPL9 LGR4 HK3 SLC33A1 POLR2F LHX4 SLC6A3 PSMA8 HTR3A POLR2A PPP2R5E TP53 TSC2 GNE
Column: medi-104-e44002-s001.xlsx-Supplementary_table_6-Gene_194

Genes (75): TUBB3 CEP72 TRAPPC10 DRD2 PSMB8 RAC1 FBXL14 RPL37A CENPL CACNG8 MMP9 ZNF500 MOV10 ASPH RPTOR PAPSS2 KIFC1 PLA2G2A SLC30A1 RPS6KA1 CXCL10 SNRNP48 TRIM37 OR5B12 USP17L4 ACTR3 AGO4 RPS28 PSMC6 GNG4 ROCK2 HS3ST6 PRKAA2 H3C15 PSMB6 SGO2 BBIP1 MAGOHB POLDIP3 MMP16 HDC FLRT1 RPN1 KRTAP25-1 PSMB10 PRKCA OR52A1 NRG2 H2BC14 ATP8A1 H2BC5 RPS2 AGTR1 MED13 FBXW5 MT1G AP1S2 STXBP3 PIK3CA KLHL3 TOPBP1 SETD3 WNT4 GABBR1 AVP PSMB11 IL12B CACNG2 HLA-DQB2 GNG2 PSMD3 H3C13 LIPA INO80E PIK3R2
Column: medi-104-e44002-s001.xlsx-Supplementary_table_6-Gene_195

Genes (74): PSMA8 CXCR4 PMAIP1 NOTCH4 CDCA8 USP39 STAM2 KPNB1 FBXW10 PRKACB PLK4 OR5B2 ETS1 RFC4 GNGT2 FGF17 OR6B2 ALDH1A3 ADAMTS3 SDC3 RASA2 STAT5A TRIM41 H3C13 CDC25B VANGL2 LCK RPL12 STUB1 KIF20A RASGRF2 GNPNAT1 P2RY12 MT2A PLCB3 OTUD3 RING1 IFNA13 CEACAM8 RPL39L APOA1 USP17L8 CES1 CXCL11 GTF2H3 ARFGAP3 CLASP2 THOC5 MED31 RPL36A UBE2Z QRFPR RAP1A TPM2 PYGB TFB2M PSMB9 H4C8 LCE6A GCSH CLTC TUBB8 BLMH DAB2IP MASTL TUBA4B GLRX3 EMB CSNK1E PLA2G2E NRAS SCN1B UCN2 ST6GALNAC6
Column: medi-104-e44002-s001.xlsx-Supplementary_table_6-Gene_196

Genes (72): NUP85 PSMB8 ADRB2 BBS5 TNRC6B PSMB9 ICAM2 FAAP20 PLN HNRNPH1 CNIH1 CCK ITGAD UBE2I SPTBN4 TRIM26 HSD17B1 SERPINB6 TUBA4B RPS4X RPL3L H3C8 RPL21 ITGB3BP TAF4B NUP88 GNAT3 HCK OTUD7A OR9I1 TMPO ADRA2A RPP21 PSMB7 B3GALT2 ELK1 BSG CDK4 RNF217 UBA52 UTY H3-3A AIMP1 DYNLL2 LIN37 PSENEN H2AZ2 GLYATL3 HAUS5 NUP107 ECE2 AKT1 PDE1C PSMD3 ARHGAP32 FGF18 OR5P3 PRKCD H2AC20 HDAC1 NFATC2 PTK2 PTPRF PSMD4 AP2A2 CREB1 LMNB1 KRTAP9-2 COMMD1 RNF168 LIPI SPTBN1
Column: medi-104-e44002-s001.xlsx-Supplementary_table_6-Gene_197

Genes (69): KIF2C SLC60A2 DNAJC5 NRG1 IL4 CAPZA1 OR2V2 H2BC21 APEH ATG4C H2AZ1 PSMB4 ELOB ALOX12 RPL5 MVB12A GP9 PVALB AGL TRIM50 USP17L19 P2RY12 LCE1F PWP2 TTR RYR2 RPL23A IFNA17 JAG1 CD2BP2 GNG10 DYNC1LI2 RPS2 CDC25A NCAPH MDM2 GNG12 RGS18 CUX1 RAP1B CCT3 TACR1 CRHBP MET MGAT4B AKR7L KCNA10 PIK3R4 PSMD1 NPSR1 TUBB3 MMP14 CACNB3 C3 FZD5 PSMB11 PSMD11 TUBGCP5 USP1 MOV10 USP47 KMT5A H2AB1 CARM1 CSNK2B PSMB10 RAD1 PIGH NCBP1
Column: medi-104-e44002-s001.xlsx-Supplementary_table_6-Gene_198

Genes (72): DOCK7 CDK1 HOXA1 H2BC13 PIK3AP1 ZRSR2 IFNA4 TAAR2 UTP14C ATRIP RBL2 SMYD2 SH3GL1 OR9G4 CHMP4B THEM4 LZTFL1 ABCC3 TUBA4B PSMA3 DYNC1LI2 FGFRL1 KIT GSTM2 USP17L22 FBXW8 INPP5F KRR1 IL5 QRFP GFM2 MAD2L1 CHMP3 ACAN TUBA1A ARHGEF4 OR10G7 CLTA ASB15 CD93 PTAFR RAD50 LDB1 PYGO2 KIF18A CNR1 CCL2 H2AC20 NELFA TUBB8 ASIC2 CTSZ ERCC3 PSMA5 CALM1 H2BC15 COL1A1 ASGR2 PSMB3 PSMB10 KRTAP13-3 PSMF1 NUP35 MYC TUBB3 KCNH1 ITPR1 PCDH7 RBX1 UBR1 PNMT SLC2A14
Column: medi-104-e44002-s001.xlsx-Supplementary_table_6-Gene_199

Genes (68): TRIM4 AMDHD2 BOP1 NOP2 ID1 H4C6 H2BC12L KCNN3 CFP SMURF2 AHCY PDS5A BRAF TUBB8 DYNLL2 F11R UBE2J2 TUBB3 ABRAXAS1 YWHAZ RRAGA RYR3 EGLN1 PSMD6 PRKAG3 P2RY1 RAC1 USP17L17 SP1 NME7 PSMB6 TUBA1C AGPAT1 TLN1 PCBP1 SPSB4 DHRS7B GNPDA2 KRTAP9-1 EP300 ABCC3 RPL10A HOXA2 GALNT16 TJP1 MAD2L1 SPTBN4 SULT1A4 CXCL8 SLCO4C1 HLA-DQA2 PSMD13 DRD3 TAAR6 DUSP3 GHRH TP53BP2 UBB MFN2 H2AC21 TUBA1B RPS14 IFT122 EPS15L1 PSMA7 UTS2B OR5AR1 SKP1
Column: medi-104-e44002-s001.xlsx-Supplementary_table_6-Gene_200

Genes (72): PSMB9 RAB3GAP1 HOXA3 RAP1B PSMB3 NUP155 DUSP2 RPS11 CYBB APOBEC1 MAP2K6 H2BC17 SLC44A4 NUP42 UBA52 ADAMTS4 PSMD2 ANAPC10 TRIM34 NUF2 RYK OR2T29 DMD UGT2B11 PLA2G4A PSMB2 NBN RPL10L SHC1 KRTAP4-7 ASB10 PLCG1 SSTR3 ZWINT PTPN12 HCN3 RPL17 RXRA TAF9B SLC6A19 RPL39 ARRB1 DYNLL2 PRKAR1A CCL28 RNMT GATAD2B TAAR8 NEU3 PPP2CA H2BC21 WSB1 ABI1 INPP4B TUBB8 PPP4R2 PRKCE GPR68 ASB2 SIRPB1 RHO L3MBTL2 NFRKB KCNJ4 HRH1 OR5AP2 GLB1L ADCY8 HNRNPF GPR183 UBE2Q1 USP17L21
Column: medi-104-e44002-s001.xlsx-Supplementary_table_6-Gene_201

Genes (70): H2AZ1 FGG CLCN3 PRLHR PTPRB GNG4 NRG2 CD58 FBXL13 TAAR1 PSMB11 ENSA SRSF9 H2BC13 POLR3H USP17L20 POM121C ITGA1 IL6 PPFIA4 FGFR4 SLC26A9 MIB1 RPS10 AGO3 H2AJ FBXO10 ORC5 CSNK2B GRB10 RCHY1 PPARGC1A KRTAP10-5 OR4F15 AS3MT MCHR2 CDKN2C PSMB8 CENPN WSB2 RPL36AL GYG1 UBXN1 KDR HCK FGF18 ARHGEF39 NOL12 SF3B5 NFKB1 RPS27A HIF1A SCUBE1 H3C6 NDRG1 LAMTOR3 PPP2R1B GABRQ OR8J1 SMAD1 NMB RPL13A TMEM67 AAK1 PPP2CA GNG2 PROKR1 FGF1 TCEA1 SEC22B
Column: medi-104-e44002-s001.xlsx-Supplementary_table_6-Gene_202

Genes (67): ASB8 SYT2 OR5T3 BRD1 PRKCB NRG1 H4C13 DRD5 H4C15 LIFR OR1G1 STXBP3 UBR4 GSR CD2 DDX52 PSMD10 ACSM4 USP17L18 PRMT3 POLR2D TADA3 SLCO2A1 RPL27A CYP26C1 NMT2 PSMC1 ITGB2 RPS27A TXN FGA TOPBP1 MYL5 TTC8 TERT CENPK H2BC15 HNRNPA3 BPI SACM1L VIP NFKB1 RNGTT SLC2A9 CPLX1 STX1A GRIN2B AVPR1B STX5 RPL11 KRTAP5-8 UBE2D3 ADORA2A ASB6 PSMC2 YWHAZ FGF17 ADAM10 KLC4 PRDX5 SC5D TKT PSMB10 SMC4 DOK4 GTF2F2 GNA13
Column: medi-104-e44002-s001.xlsx-Supplementary_table_6-Gene_203

Genes (68): TACR3 NELFB FGF19 TNFRSF10A CPNE1 SOX17 WRN MRM1 ASXL1 PSMB7 CST3 OR10H5 FGL2 H2BC12L EFNB2 LRSAM1 HDAC10 CYP21A2 ADH1A KLHL11 NDST3 SYVN1 TUBB2A MAPK14 CAPZA1 RPS8 STRA6 SLC29A2 PSMB5 OR51B4 SEC11C POLR2H IGF2BP1 KIF21B DYNC1LI1 GRIP2 KLHL2 PDGFRB FANCD2 KRTAP9-4 H3C11 CEP70 AREG OSBP NEFL ATP6V1F EPHB6 COL26A1 TBL1X IKBKG CRHR1 APOA5 OPTN FGB H4C14 FXYD7 LSM3 RNPS1 AZIN2 SMYD3 ATP5F1C LPAR1 NDEL1 KIT BECN1 LPAR4 CHRNA5 CAMK4
Column: medi-104-e44002-s001.xlsx-Supplementary_table_6-Gene_204

Genes (67): PSMD4 NRG2 SRSF3 UPF3B CEP57 GTF2F2 MAPK10 MRPL16 H2AC19 HERC4 COPB1 PGAM2 YWHAZ PLK1 YY1 HTR2C PSMC3 RBP4 P2RY1 TGFA GNB2 GRK5 SPRR2A GRIK1 PTEN H2BC9 DCTN3 RPS8 APOA4 PRKCA PDE3A GPR31 CPT1A BRWD1 ATG14 SHC2 ITGA5 DNAJC6 EPPIN PSMB9 UGT1A5 PLRG1 BCL6 RPS4Y2 PSMA5 SUPT5H STARD10 FBXW7 TFDP2 RPS29 OR52E8 ARL6IP5 PRMT5 RFC4 ALG13 PPP2CB WASL SLC22A1 JAK1 CNOT9 TUBB2B ASB18 CDK2 ACTN3 CD48 CENPC ASB16
Column: medi-104-e44002-s001.xlsx-Supplementary_table_6-Gene_205

Genes (66): GNB2 PHKG1 APOC3 MORF4L1 SPTA1 DCAF11 ADRA1A PSMB4 MATN1 PPP2R1B APH1B CCT2 H3C1 ANAPC16 ABCD1 FGF17 PISD MPL CD68 PAX4 APOA5 FCGR1A H4C12 CCNF HSPA2 FZD6 H2BC14 SLCO3A1 CAMK2D H2AJ NMS VAPA ZSWIM8 H2AX GPR37L1 FXYD1 PLA2G4A BAP1 ASB7 TUBB2A GORASP1 CD86 PDE1C TUBA1B UGT1A9 PSPN GNG12 GNRH1 OR5P2 H2BC1 YWHAB PPIA OR10AD1 USP19 APOE CCNA2 PSMC6 ARF1 GAB1 RPS12 PPIH BNIP3L KLHL5 PSMA5 KRTAP10-11 PEA15
Column: medi-104-e44002-s001.xlsx-Supplementary_table_6-Gene_206

Genes (66): PSMA6 AKR1C3 PSMD4 POM121 KIF21B H4C15 KRTAP19-3 TUBA1A UVSSA DACT1 SLC25A22 RPL23 RPN1 SLC1A2 CTSC PLK1 OR2T34 FGF5 KALRN B9D2 H4C9 GLRA3 EZH2 ORAI1 SDC3 OPN1LW PLK2 KDM4D CLP1 PRKACG TUBB2B ADCY8 SLC44A2 PPP3CC NUP214 UGT1A1 PI4KA COL5A1 GNG12 OR4D9 CRH PIK3R3 ALDH9A1 PSMA3 ADRA1B H2BC14 CENPA UBA52 IL2 RNF125 CDCA5 CGB3 GTPBP2 NRAS SYT2 RPL13 ARHGAP20 TGFA HCFC1 TIRAP PTPMT1 KLHL21 HBS1L CENPN CISH FBXL7
Column: medi-104-e44002-s001.xlsx-Supplementary_table_6-Gene_207

Genes (65): FRAT1 H2AC14 LCN15 F3 MAPKAPK3 KLHL25 NFKBIA LAMA5 OAZ3 RFT1 LCE3C SPTBN4 VCAM1 HMGA1 MCRS1 OR5B3 EEF2 FGF2 NCAPG2 PLPPR1 SNW1 TADA2B NEURL1B PSMD14 PITPNM1 UGT1A8 PRPF8 PSMA2 ADCY5 XRCC6 EXOC8 PPP1R13L SLC35A2 VASP ATP5MG H2BC11 RNF168 PLA2G4B GREB1 TUBA4A ZBTB16 PSMD10 GTF2H2 GABRA6 BYSL H4C14 LTB4R RPS27A ALDH1A1 PSMB4 WEE1 SLC15A3 PAQR3 TRIM2 PSMB11 CTSW CXCL13 ADORA2B RDH10 OR52L1 SIGLEC9 KNL1 FBXO41 TUBA1C SEC24D
Column: medi-104-e44002-s001.xlsx-Supplementary_table_6-Gene_208

Paper: PMC12384828 (part 14 of 21)
